Paper: PMC12485580
Source: Rummagene, which extracts columns of genes from supplementary tables. Genes are given as human symbols even where the study used another organism, and not in the table's order.

Column: MDS-40-1851.nxml-TABLE_3-Etiology
Genes (16): ACTB ATM BCKDHB CACNA1A CASK CYB5R3 DDX3X FLNA FXN ITPR1 KIF1A MTM1 SAMD9L SIL1 SLC17A5 SPAST

Column: MDS-40-1851-s003.xlsx-Variants-Causal_gene
Genes (31): ACTB ANO3 APC ATM BCKDHB BGN CACNA1A CASK CFTR CSTB CYB5R3 DDX3X FLNA FXN GCH1 GNAO1 ITPR1 KCNA1 KIF1A KIF1C MTM1 PRRT2 RARS2 RORA SAMD9L SIL1 SLC17A5 SLC2A1 SPAST SPTBN2 TWNK
